Paper: PMC7131892 (part 132 of 222)
Gene lists read by software from the paper's tables and supplementary files (Rummagene). Names were converted to human gene symbols, whatever the organism studied; row order is not kept.

Column: NIHMS1554664-supplement-Sup_DataSet_4.xlsx-GO_AD_AB-Unnamed_107
Genes (52): ADORA2B, ADRA1A, ANG, ANGPT4, ANK3, ARFGEF2, ARHGEF2, AVIL, BCL2L11, CEMIP2, CLEC7A, CLTC, CNOT6L, CTNNB1, DNAJC3, H2AC20, HNF4A, ITGB3, LSP1, MLIP, MPDU1, NAA50, NEUROD2, NFE2L2, NKX3-1, NSG2, PAWR, PCNA, PHOSPHO1, PIM1, PRDM12, PROX1, PRPS1L1, PRRT2, PTPRA, RAMP3, RARS2, RECK, RGS8, RPS15, RUBCN, SEPTIN12, SLC52A1, SP4, SYF2, THRA, TNNI3, TRA2B, TRPM4, UBE2V2, URM1, VPS18

Column: NIHMS1554664-supplement-Sup_DataSet_4.xlsx-GO_AD_AB-Unnamed_108
Genes (51): ACSL3, ACY3, ARHGEF11, ARHGEF7, ARRB2, ATCAY, BLK, BMP7, BUD31, CBX3, CENPF, DNAJB1, DOCK5, DUS2, ENDOG, EPS8, FADD, FANCG, FGG, FHL2, FPR1, GTF3C5, H2AC21, KCNC3, KIF18A, MAD2L2, MICAL1, MYD88, NME1, NSL1, OLFM1, P2RX4, PAK5, PARK7, PIGG, PRPF4, RAB38, RGS14, RHOT2, SCAF11, SLC30A4, SMARCA4, SNCA, SNX33, TBCC, TFAP2A, TNNT3, TOMM70, TRIM28, VPS4A, ZBTB18

Column: NIHMS1554664-supplement-Sup_DataSet_4.xlsx-GO_AD_AB-Unnamed_109
Genes (51): ACAA2, ALDH1A2, ALK, ANO1, APCS, ARF4, ATP5MC3, BICD1, CACNG8, CCT6B, COL5A1, CX3CR1, DAB2IP, DNAH8, DNMT1, EDF1, FGA, FLNB, GNAL, GSTM1, H2BC21, HOXA7, HTR2A, IL1B, KL, KMT2B, LCMT2, MIMS2, MRPL44, NAA60, NAF1, NOTCH1, PDCD6, PLAAT3, PPIL1, PPP1R8, RAB2A, RAE1, RCC1, RELA, RGCC, RPL22, RPP30, SLC35D1, SNX31, STK11, SULF1, TARBP2, TNFSF4, TNNI2, ZEB2

Column: NIHMS1554664-supplement-Sup_DataSet_4.xlsx-GO_AD_AB-Unnamed_110
Genes (49): AGPAT5, APCS, ARRB1, ASAH1, AXIN1, CAMK2G, CDK5R2, CEP250, CHRM1, CNGA4, CTH, DENR, FGB, FOXA1, GATA5, GMFG, GSTM3, H1-10, KIF25, LAMTOR5, MAPKBP1, MMP20, MRPL1, MRPS9, NIBAN2, NR4A1, NRIP1, NT5C1B-RDH14, OTP, PDLIM1, PROX1, RAB13, RAB40B, RBPJ, RHOH, RHOU, RIOK3, RUFY1, SBF2, SGK1, SH2D6, STK24, TBC1D10C, TCF21, TCP11, TRPT1, VIP, ZNF304, ZWINT

Column: NIHMS1554664-supplement-Sup_DataSet_4.xlsx-GO_AD_AB-Unnamed_111
Genes (50): ABITRAM, ACOD1, ARHGEF2, CCL19, CDKN1A, CKAP2, CPNE7, CSK, CYP2J2, DAB2IP, DLG4, DPM3, EML2, FLT1, GATA3, GLIS2, GSTO1, H2AC25, HIP1R, HJURP, HOMER1, HSPBP1, KMT5C, LGALS9, MAN2B1, METTL15, MTERF3, MTR, NEGR1, NUP153, PKD2, PURA, QTRT2, RAB13, RAB6A, RGS14, ROCK2, RPS27A, SAFB2, SEC24B, SPPL2A, THTPA, TICRR, TLK2, TLR10, TNFAIP3, UBB, UBE4B, VAV3, ZCRB1

Column: NIHMS1554664-supplement-Sup_DataSet_4.xlsx-GO_AD_AB-Unnamed_112
Genes (49): ACTN4, ATG12, BDNF, CALCOCO2, CDKN2A, CDYL, DOCK7, DYDC2, EFL1, GNAT2, HMGCL, HNRNPA1L2, IL2RA, KCNAB1, KIF25, KIF3A, KLC1, MAPK3, MTA1, NEK6, NMUR2, NUP85, OTUD7A, PAK1, PENK, PGF, PIN1, PPP2R2B, PPP3CA, PRICKLE1, PRKCE, PTPN11, RAMAC, RETN, RGCC, RIT1, RPP38, RSAD2, RUNX2, SAA1, SGK1, SP1, SUFU, SYNE1, TLR1, TRIP4, UBAP2, UBE2O, UGT2B28

Column: NIHMS1554664-supplement-Sup_DataSet_4.xlsx-GO_AD_AB-Unnamed_113
Genes (49): ADRA2A, ANO3, AXIN1, B4GALT2, CAP1, CCNE2, CD14, CD46, CHMP6, DAB2, DOCK2, DUS1L, EGFR, EPCAM, EREG, FEZ1, FGF7, FKBP11, GTF2F2, HK1, HTR1B, IKBKB, IQGAP1, IRX3, KCNK3, LATS1, MAPK3, MED13, MEN1, MRPL47, NAPA, OASL, PKD2, PLD6, PRNP, PURA, RALB, RARA, RBM25, RNF113B, SCN5A, TBC1D20, TLN1, TLR6, TSEN2, TUBGCP3, TXNL4B, VIL1, XRCC3

Column: NIHMS1554664-supplement-Sup_DataSet_4.xlsx-GO_AD_AB-Unnamed_114
Genes (49): AKR1A1, ATP6V0D2, AXIN1, BCL2, C1QBP, CCT7, CDK5R1, CNN3, DHX38, DIAPH1, DYNC1LI1, EEF2K, FOXO1, GNAI1, GNAL, GRAP, GYS1, H3-5, HELLS, MACF1, MBD2, MDM2, MICAL2, MIXL1, NKD1, NLRP6, NOL3, P2RX4, PCID2, PDGFRA, PHETA2, PINK1, PRKCE, PUSL1, RAB3D, RARA, S100A16, SERINC4, SLFN13, SLITRK1, SMNDC1, SRPK2, SYNPO, TIRAP, TMOD1, TRIM29, TRIM32, WNT1, ZBTB1

Column: NIHMS1554664-supplement-Sup_DataSet_4.xlsx-GO_AD_AB-Unnamed_115
Genes (49): AQP8, BAAT, BECN1, BMP2, CACNA1C, CDH4, CLTC, CSK, DEFB114, DNAJB2, ELP5, GSN, GTF3C6, H2AX, IRS2, KCNH3, KLB, KXD1, MED31, MIEN1, MSX2, MUC1, MXI1, NOCT, NOTCH2, PLK3, PPARG, PTEN, RABL3, RDX, RELB, RNASEL, RPL3L, SF3B3, SLC19A2, SMO, SNX18, SORBS2, SORBS3, STX17, TEK, THUMPD3, TNS4, TOMM40L, TRIM8, TUBGCP6, TXNL4B, UBE2N, YEATS4

Column: NIHMS1554664-supplement-Sup_DataSet_4.xlsx-GO_AD_AB-Unnamed_116
Genes (49): AK3, AKR1C3, AQP9, ARHGEF4, ARRB2, ATP6V0A4, B4GALT6, BFSP1, BPHL, CAMK2G, CANT1, CEMIP, CNTNAP2, DLGAP5, EIF4A3, ERN1, FNBP1L, GRB7, H1-0, HK2, IKZF1, INO80, KCNMB4, MMS19, MRPL15, MTSS2, MYBPC3, PIH1D1, PIP5K1C, PIWIL4, PLAG1, PNPLA7, PTK2B, RAB1A, RAN, RBM46, SCRIB, SFRP5, SMAD9, SMARCD2, STAC2, TARDBP, TBK1, TRMT44, TRMT61B, TTBK2, TWF1, UGGT1, USP19

Column: NIHMS1554664-supplement-Sup_DataSet_4.xlsx-GO_AD_AB-Unnamed_117
Genes (48): ABHD17A, ABL2, ACOT2, AKAP6, ANKRD17, BOLL, CAT, CCNE1, CYP1B1, DNAJC1, DRD2, EGR1, FGF3, GUF1, IMPDH1, IST1, ITGAV, KCNE3, KCNK1, KLF2, KNSTRN, LURAP1, MRM3, MSX2, MTO1, MYH10, NLRX1, NUGGC, OLA1, PHF12, PLK3, PSMG2, PSPC1, PTPN11, RCBTB2, RDX, RIPK2, RPUSD3, RXRA, RYR1, SFTPA2, SLA, SMAD4, SYNE1, TBX3, TRARG1, TRIP4, TXNL4A

Column: NIHMS1554664-supplement-Sup_DataSet_4.xlsx-GO_AD_AB-Unnamed_118
Genes (49): ACP1, AHI1, ALDH1A2, ARL11, CARM1, CD34, CDK5R1, CHRND, CRY2, CSF1R, CXXC5, CYP2C9, DLST, FCGR1A, GCH1, GDAP1, GEMIN7, HUS1B, INO80, IRF7, KCNMB2, KIF1C, LARP1, LDLRAP1, MPHOSPH8, MYBPH, NBN, PPARGC1A, PRKD2, PWP1, RAB11B, RAPGEF5, RDH10, RPL5, SCARB2, SESN2, SF3B4, SLC25A44, SPTBN5, TMEM106B, TNFSF18, TOR1B, TRAK1, TRMT112, USP8, UTRN, WBP2, WDR4, ZP3

Column: NIHMS1554664-supplement-Sup_DataSet_4.xlsx-GO_AD_AB-Unnamed_119
Genes (49): ARHGEF19, ATP5IF1, BNIP3, CDC37, CYP2C8, ELOVL3, ENTPD6, FOXA1, FYTTD1, GPS2, HEY2, INKA1, KCNJ8, KNSTRN, LPXN, MAPT, MPHOSPH8, MTUS1, MYH11, NCK1, NUP210, PIK3C2G, PLA2G2E, PLAU, PLEKHG5, POLR3K, PRKCA, PRKN, PTPN7, RALGPS1, RHEB, RIT2, RPL13A, RRAGA, SETDB2, SHARPIN, SNRPG, SPATA18, STK3, TAF12, TLR5, TMOD3, TOR1A, TRIM54, TRMT10C, TTYH3, UBC, UBR5, XRCC6

Column: NIHMS1554664-supplement-Sup_DataSet_4.xlsx-GO_AD_AB-Unnamed_120
Genes (49): ACTR3B, ADGRE5, AMFR, ANGPTL8, ANKZF1, ARHGEF39, BMAL1, CAT, CCND1, CCNE1, CDC16, CELSR2, CTU2, DMBT1, FBXO32, GPAM, H4C16, HEXIM1, HGS, HIGD1A, KIF3A, KLHL40, MALT1, MDM2, NIBAN2, NQO1, OGN, PARS2, PDCL, PIK3R4, PKP4, RAB3C, RAP1GAP2, RBBP6, RPL11, RYR2, SACK1E, SCN2A, SGO1, SHTN1, SNRNP200, TARBP2, TMOD3, TNFRSF10A, TNFSF11, UNC45A, USP8, VPS26B, XRCC6

Column: NIHMS1554664-supplement-Sup_DataSet_4.xlsx-GO_AD_AB-Unnamed_121
Genes (49): ABCA2, ADAM8, AIP, ANKFY1, ANKRD17, APLP1, B4GALT4, CALM1, CCL19, CDK7, CLU, DENND4C, DERL1, DQX1, DYRK3, EGLN1, EPO, GABARAPL1, GHRL, HOXC11, IQGAP1, ITGB7, KIF1A, LRRK1, MAP4K1, MAU2, MICAL2, NCOR2, PENK, PGAP1, PIK3R2, PPFIA1, PPP3CA, PRIM1, PUS1, RAB5A, SCN7A, SDC4, SEMA4D, SFRP2, SLC25A46, SLC2A4, SMU1, TIMP4, TREML4, TRMO, TYW3, VPS11, WNT7B

Column: NIHMS1554664-supplement-Sup_DataSet_4.xlsx-GO_AD_AB-Unnamed_122
Genes (49): ACSL6, AHNAK, ALOX5AP, ATP1A3, CDH13, CEP85, CLCA2, CMTR1, CUBN, DCTN1, DDN, DNAJB5, EIF2D, FRS3, GBP5, GRIA4, HTR2B, INCA1, KIT, LIAS, LUC7L2, MAG, MAP1S, MYBPC3, MYD88, NPFF, NSUN3, NUP98, PIGN, PIH1D1, PINK1, PRKAA1, PTPN22, PUS10, RELN, RSPO3, RUSC1, S100A14, SDC4, SLC8A1, SMARCC2, SRSF6, STAC, SUCNR1, TCF4, TOP1, TRIM25, UNC13A, VPS37B

Column: NIHMS1554664-supplement-Sup_DataSet_4.xlsx-GO_AD_AB-Unnamed_123
Genes (48): ALKAL2, BLM, CAMSAP1, CAT, CCAR2, CHMP2A, CHRNA1, CMTR2, CPNE1, CSAD, CWC15, FMOD, GPAA1, HBZ, HMGB1, HOOK1, INPP5K, IRF4, LIPA, NF1, NOTCH2, P4HB, PIK3CG, PML, POU2AF1, PPIL1, PTN, RASA1, RHOC, RPL23, RPS2, RSPO2, SETDB2, SH2B2, SLC5A5, SNRPG, SNX2, SORT1, SOX4, SPTBN5, TLR6, TRAK1, TRIM63, TYW5, USP22, VDAC2, VPS33A, WNT3A

Column: NIHMS1554664-supplement-Sup_DataSet_4.xlsx-GO_AD_AB-Unnamed_124
Genes (49): AP2M1, AVIL, BLM, C1QL1, CAV2, CEPT1, CHST3, CSNK1D, DENND1B, DENR, FURIN, GATA4, GNA12, GRIA1, H2BC18, HIF3A, IGF2BP1, IL1RAP, ITGAV, LATS1, LRIT3, MOAP1, NAGLU, NFIB, NOD1, NOP10, PDCD6, PIK3CG, PIK3R4, PLCG2, PPIG, PRIM1, PSMD9, PUM1, RASGEF1B, RB1, RNF207, RPP14, RRAGA, SHQ1, SRC, TGS1, TMEM9B, TMIGD3, TUBGCP2, UHMK1, VASP, VPS4A, WNT1

Column: NIHMS1554664-supplement-Sup_DataSet_4.xlsx-GO_AD_AB-Unnamed_125
Genes (48): ALKBH8, AMD1, ATP13A2, BAZ1A, BCDIN3D, CAV1, CHMP1A, CLIP1, CLOCK, CPNE1, CWC27, CYB5A, DCLK1, EFNB2, ELK3, ELP6, EZH2, FGF5, GNAQ, GNRH1, H2AJ, HCN4, HTT, IGF1R, LEPROT, LIMD1, LPIN1, MDM4, METTL21C, MICAL1, NOTCH1, NPC1, PDE4B, PEF1, PELI1, PIM1, PPARG, PTN, RAB11FIP1, RRAS, RREB1, RWDD3, SCYL1, STC1, TCF4, TMX1, VAT1, ZDHHC13

Column: NIHMS1554664-supplement-Sup_DataSet_4.xlsx-GO_AD_AB-Unnamed_126
Genes (47): ACSL3, AIMP1, ANKRD17, BMP4, CAV1, CYP1A1, DFFA, DNAJA4, EEF1A1, EIF2A, EPHB2, FBLL1, FER, FGF2, FLNB, GPATCH3, HSPB1, IL15RA, ING4, KATNB1, MAP3K7, MFF, MMD, MTMR6, MTOR, MVB12A, MYO1E, NUP214, PISD, PRKAG2, PSMB6, PURA, RTF1, SLC2A4RG, SPRED2, SRP19, TERB1, THRB, TNNI1, TOP2A, TRIM17, TTLL9, TWIST1, UBA52, UBE2N, YAP1, ZNF335

Column: NIHMS1554664-supplement-Sup_DataSet_4.xlsx-GO_AD_AB-Unnamed_127
Genes (48): ADAT2, AP5Z1, BMPR2, CALM3, CHPF, CHUK, COLEC12, CPT1C, CYP1A2, DLG4, DMP1, DMWD, DUSP19, EGF, EPHA2, FARP1, GHRHR, HCFC2, HNRNPU, IFITM3, KCNH5, KIF3A, LCP1, LSM6, MANBA, MAP1LC3B, MED4, MX1, NAF1, NEUROG3, NUMB, OPA1, PER1, PI4KA, PRKDC, PRPF38A, PTPN12, RAN, RHEB, RNF212B, SDCBP2, SMAD6, SOX9, TGFBR1, THUMPD2, UBQLN4, UNC45A, UVRAG

Column: NIHMS1554664-supplement-Sup_DataSet_4.xlsx-GO_AD_AB-Unnamed_128
Genes (48): AP5B1, ATP6V0D1, BIN1, BUD31, C5, CACNA1A, CAMK1, CPEB1, DAB2, EPHA2, FBXO11, FGD4, FLNC, G3BP1, GABRA5, GDAP1L1, GRAP, HSPA8, IFT172, IVL, KCTD11, KIF2C, MAP3K3, METTL2B, NR5A1, P2RX4, PAX8, PDE9A, PLA2G4B, PTGIS, RAB28, SERBP1, SHARPIN, SNRPB2, SOD1, SREK1, SYT4, TBL2, TDP2, TEN1, TERB1, TUBG1, UBA52, UBB, UBXN1, UNC45B, VPS4A, YRDC

Column: NIHMS1554664-supplement-Sup_DataSet_4.xlsx-GO_AD_AB-Unnamed_129
Genes (46): ADARB1, ADIPOQ, AGAP1, ARHGAP22, CGN, CHMP4A, CSNK1E, DDX19B, DNM1, EZH2, FCN3, FGF7, GLIS2, GZF1, IRGM, LBX1, LMNA, LUC7L2, MAK, MAP1B, MAPKAPK2, MAPT, MFN1, MRPL24, MTRR, NUP62, PGM5, PIM1, PRKACB, PTPN22, QNG1, RAPGEF1, RXFP2, SLC15A3, SLF1, TBCD, TET1, TMOD1, TRAT1, TRNP1, TRPM2, UBA52, UGT2B28, WNT1, WNT3A, ZYX

Column: NIHMS1554664-supplement-Sup_DataSet_4.xlsx-GO_AD_AB-Unnamed_130
Genes (46): AHR, AJUBA, AQP1, BCL2L1, BMP2, CACNG8, CCAR2, CHST8, DAPL1, DNAJB2, DNER, EIF3H, EIF5B, ERBB2, FKBP10, FZD7, IL1B, MAGEL2, MGST3, MRPL9, MYL3, NCOA7, NECTIN4, NEURL1, NSRP1, NUDT16, PHLDB2, PPP4R2, PRCP, PRDM5, RASA2, RBP4, ROCK2, SELENOS, SPINK5, TBK1, TCIRG1, TCL1B, TEN1, TENM3, TESK1, TEX15, TLN1, TLR9, TRMT10B, VPS11

Column: NIHMS1554664-supplement-Sup_DataSet_4.xlsx-GO_AD_AB-Unnamed_131
Genes (44): BBS7, BCL2, C9orf72, CATSPERB, CCNB1, CDA, CNN1, DDX60, DVL1, DYRK3, EGFR, EGLN2, ETFBKMT, FRS2, KCNA10, LILRA4, LRP4, LYN, MAP3K8, MCEE, METTL6, MYO7A, NME2, PFDN2, PIN1, PPARD, PRKD1, RBCK1, REEP2, RELN, RIGI, RORC, RPUSD4, RYBP, SELENON, SLA, SLC11A2, TIAM1, TSGA10, U2AF1, VAV1, WNK4, WNT4, XPR1

Column: NIHMS1554664-supplement-Sup_DataSet_4.xlsx-GO_AD_AB-Unnamed_132
Genes (43): ADAR, ARHGEF19, ARL8B, BMP10, CCNB1, CCNY, CD36, EIF2D, EPHX1, ETV5, FZD1, GH1, GLIS2, GNA14, GNMT, HP1BP3, ID1, ITFG2, KCNH1, MAP1A, MME, MRRF, MTX1, NECTIN2, NOSTRIN, NPR2, PDIA6, PHF11, PRKN, PSRC1, QTRT1, RAB11FIP2, RPL7A, RPS27A, RPS6KB1, SEC24B, SETD1B, TENT2, TICAM2, TRPC6, TRUB1, YAP1, ZNF451

Column: NIHMS1554664-supplement-Sup_DataSet_4.xlsx-GO_AD_AB-Unnamed_133
Genes (43): ACTN4, APOBEC3G, ARHGAP35, CELF1, COL2A1, CRK, EDNRB, EIF3A, FAM20A, FBP1, FZD5, GLO1, GMNN, GNAQ, GPLD1, GRHL3, HCN3, HOOK1, HSPD1, LYN, MBD4, METTL21C, MRAP2, NF1, NR1I2, PROK2, PSRC1, RB1, RDX, RECQL5, RGL1, ROR1, SH3GLB2, SIX1, SNAPIN, STRADA, THRA, TNIP1, TOMM20, TRMT61A, TUT4, U2AF1L4, UBE2V1

Column: NIHMS1554664-supplement-Sup_DataSet_4.xlsx-GO_AD_AB-Unnamed_134
Genes (41): ACTA2, ADGRB3, ADORA1, AFDN, ALDOA, APC, ARPC1B, ATM, CAMK2D, CCT6A, CNP, CTLA4, DIRAS3, DYNLT1, ESR2, FOXN4, GATAD2A, GLIS2, GLRA3, HAND1, HTT, LYN, MARS1, MED13, MMD, MRPS5, NCEH1, NELL1, NSUN6, PPAT, PRR5L, PUM1, RNF207, SCRN1, SKIC8, SLC35B3, SPTBN5, SRSF2, TIAM1, VNN1, ZDHHC17

Column: NIHMS1554664-supplement-Sup_DataSet_4.xlsx-GO_AD_AB-Unnamed_135
Genes (40): ACTR2, ACVRL1, BAG5, CD63, CDC50A, CDCA8, CPSF7, DNAJB12, DYNC1LI2, EEF1A1, EEF1E1, EGFR, EVPL, GABRB2, GBP2, GFRA3, GIGYF2, HABP4, ITGB1, MAP2K6, MDM2, MLXIP, MPST, NCOA2, NUP42, PAK4, RUBCN, S100A13, SCGB3A2, SLC6A4, SMAD4, SNCA, SNRNP25, SUB1, SUFU, TRAF2, TRMT9B, UCN, URM1, WNT9B

Column: NIHMS1554664-supplement-Sup_DataSet_4.xlsx-GO_AD_AB-Unnamed_136
Genes (39): AGO4, ANK3, BMPR2, BRIP1, CAP1, CCNA2, CCT5, CHMP7, DDX5, DMRTC2, DUS2, DVL3, FAF2, FGD2, GBP4, GDF11, GLRA1, GLRX3, HS3ST3B1, IRS1, KIT, LIF, LIX1, MAGOH, MAP1A, NOCT, PML, RBM39, S100A4, SMARCA4, STX6, SYK, TMOD3, TOMM5, TPM1, TTLL4, UNC119, WWC1, ZC3H12A

Column: NIHMS1554664-supplement-Sup_DataSet_4.xlsx-GO_AD_AB-Unnamed_137
Genes (39): AFAP1L2, AMN, AP2M1, APC, ARL5A, ARSB, BBS4, BICD1, BNIP3, CAST, CCNY, CHMP7, CKAP2, CPEB1, DNMT3L, EDNRB, GCC2, GOLGA2, HAND2, KCNMB1, LAMTOR3, NGLY1, PODXL, POP5, PPFIA1, PPP1R9B, SHROOM3, SLC25A19, SLC34A1, SPPL3, SRD5A1, STOM, TCERG1, TGFB1I1, TIAM2, TICAM1, TLE1, TRA2B, ZNF326

Column: NIHMS1554664-supplement-Sup_DataSet_4.xlsx-GO_AD_AB-Unnamed_138
Genes (38): ANO7, ARRB2, ASAP1, ATXN1L, BOK, C1QBP, CARM1, COL1A1, CRHBP, DAB2IP, DNAJC1, EGFR, ESPL1, GATA6, GEMIN6, GNL3, GSN, GUCY1A1, LCMT2, LCP1, LDLRAP1, LNPEP, LSM6, MAPK10, MRPS28, NMD3, PARVG, PAX8, PBK, PELI1, RAB8B, SACS, SMO, SPRY2, THOC6, TNS4, UBE3A, WNT4

Column: NIHMS1554664-supplement-Sup_DataSet_4.xlsx-GO_AD_AB-Unnamed_139
Genes (38): ABHD17C, BAG3, CARM1, CCDC40, CDK5RAP2, DDIT4, DENND2A, DUS1L, EIF2AK4, ESYT3, FBXW7, FGD4, FLOT2, GABRR1, GFM2, GSN, HDAC5, HOXD11, ITGA2, KCNIP3, LARP1, LRSAM1, NFKB1, PAN3, PIAS3, PRDM16, SDK1, SHE, SLU7, ST3GAL3, STXBP1, STXBP4, TOR1B, TRIM23, ULK1, USP44, VANGL2, ZNF675

Column: NIHMS1554664-supplement-Sup_DataSet_4.xlsx-GO_AD_AB-Unnamed_140
Genes (37): C9orf72, CCL21, CCNB2, CHRNB3, CRADD, CWC27, DUSP3, EGFR, EPB41, GAS2L3, GPER1, HOXD13, KIF12, KRAS, MIEF2, MIER1, MRRF, MSX1, MTF2, NMT1, NOTCH1, PDGFRB, PELO, PLD4, PRPF18, PUSL1, RAPGEF2, RIPK3, RXRG, SEPTIN8, SETDB2, SMAD4, SNRPA1, STAT3, STAT5A, TFCP2L1, TOR1A

Column: NIHMS1554664-supplement-Sup_DataSet_4.xlsx-GO_AD_AB-Unnamed_141
Genes (38): ALDH1A2, API5, AXIN2, BMP10, BRIP1, CARMIL2, CCN1, CCND1, CHRNA6, DCTN3, DDRGK1, ELP5, FHL2, FOXA1, GEM, GSTO1, HSP90B1, MAEL, MAP2K6, MRPL49, MTCH1, NCK1, NOS3, NPRL2, NR1I3, OMD, PLD6, PRKAA1, RRAS2, SDCBP, SHC3, SPRR1B, SRSF12, TOR1A, TPM1, TXNDC11, UFSP2, USP6NL

Column: NIHMS1554664-supplement-Sup_DataSet_4.xlsx-GO_AD_AB-Unnamed_142
Genes (38): ADAM15, AMBRA1, ARHGAP42, ATF2, B2M, BCL2L10, CACNA1B, CAMK2G, CLGN, EFNA1, FOXA1, FOXJ1, FZD5, GNB4, HARS1, IDUA, KLC4, MAP3K3, METTL25B, MIGA1, MTERF3, NCAM1, NUDT2, NUMB, PPARGC1A, RACGAP1, RGS10, RORC, SIX3, SMC2, SNRPD1, SORL1, SPRR1A, SSH2, TOE1, TWF1, WASF2, ZPR1

Column: NIHMS1554664-supplement-Sup_DataSet_4.xlsx-GO_AD_AB-Unnamed_143
Genes (38): ADAR, AKAP13, ALOX15, ANXA1, BCL9, CACNG2, CCND1, CDK5RAP2, CSPG5, DIRAS2, EPS8, F11R, FOXJ1, GCHFR, HMGA2, HTR3B, IL21, KIF13A, MADD, MAP3K10, MYO1F, NCAM1, P2RX3, PARP1, PTK2, RANBP2, RFXAP, SCGB1A1, SETDB1, SLIT2, SMAD3, SRRM2, STING1, TGFBR2, TGM2, TPST2, TRIM29, TSEN34

Column: NIHMS1554664-supplement-Sup_DataSet_4.xlsx-GO_AD_AB-Unnamed_144
Genes (38): ASCL1, BCL2, CBL, CD81, CHRM1, CLCA2, COL8A2, DOCK1, DSCC1, EPG5, FLNB, FOLR1, GCA, GLYAT, GNG3, GRIK4, ITGB1, LAD1, MPST, MYOM3, PARK7, PDIA3, PDIA4, PRICKLE2, PRKCSH, PUM1, RASEF, RDX, RPS27A, SF1, SFRP2, SMYD2, SNN, TDRD5, TRAF3, TRIM13, TRMT61B, TUBB2A

Column: NIHMS1554664-supplement-Sup_DataSet_4.xlsx-GO_AD_AB-Unnamed_145
Genes (38): ABCF3, ABL2, ACVRL1, ADRB2, ASXL2, BMS1, BRI3BP, CALCA, CCT8, CDC40, CKAP4, CTDSPL2, DRD2, EVA1A, GFM2, GFRA1, JAK1, LAMA5, LMO7, LRPPRC, NOTCH1, NUMA1, NUP62, PARP1, PITPNM1, PLEKHH2, PPARG, PTGES3, QARS1, RILP, RPS7, RYK, TCAP, TMC2, TST, TUBB2B, UBC, WDR77

Column: NIHMS1554664-supplement-Sup_DataSet_4.xlsx-GO_AD_AB-Unnamed_146
Genes (37): ADGRL3, ANKRD1, ARHGAP1, ARL5B, ASS1, BAG4, BRCA2, CAMKK2, CAMKMT, CGN, CHAC1, CNOT9, CYP27B1, HDAC1, IFIT5, LCP1, LMBRD1, MTARC1, MYOF, NUSAP1, PARP9, PELO, PTK2, RASGRP3, RPS14, S100P, SAP130, SCN2B, SDC1, SNRNP48, SPRY1, SPTA1, TP53RK, TRIM5, TRIM59, TRPV4, USP19

Column: NIHMS1554664-supplement-Sup_DataSet_4.xlsx-GO_AD_AB-Unnamed_147
Genes (36): AMFR, BAIAP2, CDKN1B, CDO1, CHUK, DDX19A, EGF, ESPNL, FARP1, FBXL2, FOXO1, GEM, GON4L, HAND2, IL23A, JPH2, KIF23, KRAS, METTL21A, NR1I2, PAIP1, PCYOX1, PDCD4, PDE2A, POP7, PRKG2, PRPF4, PTAFR, RAB8B, RB1, SFTPC, SLC34A1, SLU7, TNS3, WNT3A, YWHAB

Column: NIHMS1554664-supplement-Sup_DataSet_4.xlsx-GO_AD_AB-Unnamed_148
Genes (38): ABHD2, CCSAP, CDKN1B, CIRSR, CITED2, CLP1, CPNE1, DFFA, EIF4E, ELAPOR1, GAMT, GOLGA2, HAUS2, ITPR1, KDM5B, KIF3A, KNL1, LRRK2, MEN1, MYD88, NUP54, PTPN6, RAC1, RB1, ROR2, RPL10L, RRAD, SAV1, SH2B1, SKP2, SYK, TACR3, TAGLN3, TRAPPC8, TRMT10A, UBP1, USP39, VDR

Column: NIHMS1554664-supplement-Sup_DataSet_4.xlsx-GO_AD_AB-Unnamed_149
Genes (38): ACSM1, ACTR2, ADRA1B, BORCS5, CACNA1A, CACNA2D4, CD28, CIB2, CNOT2, COPS4, DR1, DRD3, EEF2, GIMAP5, GPR15, HNRNPH1, IFNG, IQGAP1, IRAK2, LAMTOR2, NCAN, NR6A1, OXA1L, PLEKHG4B, POU4F1, PRICKLE1, PRKAB1, PRPF18, RARA, SETD7, SHH, SMARCC1, SNCA, STX8, TOR2A, TRMT112, TUBGCP4, UBA52

Column: NIHMS1554664-supplement-Sup_DataSet_4.xlsx-GO_AD_AB-Unnamed_150
Genes (37): ACSBG2, ACSL1, ANGEL2, ANGPT1, APP, ARPC5L, BHLHE40, BHMT, CACNA1C, DMTN, DRC4, GJA1, GK2, GLOD4, GNGT2, HNRNPF, KIF11, KIF5B, MYO10, NUP58, PAK1, PATL1, PDX1, PTPN11, RCOR3, RMDN3, RWDD1, SASH1, SCG5, SERPINF1, SLN, SOX17, TMEM9, TPD52L1, TRIM11, TRMT10C, UBXN1

Column: NIHMS1554664-supplement-Sup_DataSet_4.xlsx-GO_AD_AB-Unnamed_151
Genes (38): ADORA2B, AP2A2, CERS5, CTU2, CXADR, DAAM2, DNAAF1, DNAJB4, EVPL, GNG8, HECW2, HOMER1, IRGQ, ITGB4, KCNA6, LEP, MAPK14, MTSS1, NPEPPS, NUDT21, OBSCN, PPARD, PROX1, RERE, RRAGC, SASH1, SETD1B, SF3B5, SULT4A1, SYNJ1, TICAM2, TKFC, TLN1, TNFRSF11B, TOMM7, TTLL7, TUT4, WTAP

Column: NIHMS1554664-supplement-Sup_DataSet_4.xlsx-GO_AD_AB-Unnamed_152
Genes (37): ADRA1D, ANO4, ARID1A, ATP6V0E2, CENPE, CLOCK, CLTC, CMTM3, DCPH1, DHX36, DYNC2LI1, EGFR, FZD6, GAS6, GNG4, HMGA2, HNRNPA3, LARP1, MAPK14, MRPL10, OPRM1, PADI2, PEX19, RABGEF1, RANBP2, RDX, RIDA, SLC35D2, SLC3A2, SNAPIN, SNRPD1, STK38, TOMM20L, TSLIG1, TUBA1A, UNC45A, WNT3A

Column: NIHMS1554664-supplement-Sup_DataSet_4.xlsx-GO_AD_AB-Unnamed_153
Genes (37): ACSL5, ADAMTS1, ADAP2, ATF6, ATP6V0B, BCAS3, CARMIL2, CCNC, CCND3, CTHRC1, CTNNB1, EPHB2, FGD5, GATA6, GGT7, GLYR1, GPLD1, GRK2, GSN, HAVCR2, KCNAB1, KCNJ1, KIF23, LRPPRC, LSM3, MEPCE, NPPC, NR4A2, PLEKHG5, PUS1, RB1, REN, RPSA, SMCR8, TUBA1C, UBC, VPS37A

Column: NIHMS1554664-supplement-Sup_DataSet_4.xlsx-GO_AD_AB-Unnamed_154
Genes (37): ACSS2, ADD3, CCND3, CCT3, CD36, DACT1, DAG1, DALRD3, EEF2, EIF4A3, EXOC2, FLRT2, GABRA2, HMGCS1, HNRNPA0, ITGA11, KIF2B, MARCHF5, MX1, NAT2, PLRG1, PRDM14, PTK2, ROPN1L, SAA1, SEPTIN2, SF1, SPTBN4, THRB, TIAM1, TMC6, TRIM32, TRIM54, TSPAN1, TTN, WNT2B, WRAP53

Column: NIHMS1554664-supplement-Sup_DataSet_4.xlsx-GO_AD_AB-Unnamed_155
Genes (36): ASPSCR1, ATP2A2, ATXN2L, CBX4, CHCHD4, F11R, FASLG, FGF18, GABRG2, GAS2L1, GHR, GOLIM4, KCNE4, KIF11, LRP4, MAP3K7, MTOR, NODAL, NOM1, NSUN3, NTMT1, POU4F2, PPIH, PPT1, RPLP1, SLC16A3, SPATA22, STOX1, SUPT7L, TAGLN, TIAM1, TP53, TSR1, UBQLN4, VEGFA, WDR6

Column: NIHMS1554664-supplement-Sup_DataSet_4.xlsx-GO_AD_AB-Unnamed_156
Genes (36): ACLY, ADAM10, AGT, ALDOA, ARF4, ARL3, CEP131, DAB2, DROSHA, ESCO1, FBXO32, FRS2, FYCO1, GHR, GRID2, MEIOC, MTA2, MXI1, NPPA, NR3C1, NRG1, OPA1, PDGFRA, PIP5K1A, PRDX6, PRPF8, RASA4B, RPP25, SH3BGR, SNF8, STXBP6, SYBU, TLR1, TMOD4, TXNL4A, USP39

Column: NIHMS1554664-supplement-Sup_DataSet_4.xlsx-GO_AD_AB-Unnamed_157
Genes (37): ACTR2, ANXA1, BICD2, CD2BP2, CHSY1, CPT1B, CTBP1, CTSD, DDX23, DNAJB14, EEF1AKMT1, EGLN1, FARSA, FZD1, FZD5, GATAD2B, IL12B, ITGB1, KCNE3, KCNK13, KIT, MACROH2A1, MESP1, MSX2, NR4A2, P3H4, PCBP1, PDE4D, PMAIP1, RGS19, SEPTIN2, SHROOM3, SLC6A1, TBX6, TLR6, TOR1AIP1, YOD1

Column: NIHMS1554664-supplement-Sup_DataSet_4.xlsx-GO_AD_AB-Unnamed_158
Genes (37): ADAR, ATPSCKMT, BCAN, CALM3, CERS2, DUSP11, ENY2, EPHA7, ERG, FASN, FZD4, GREM1, GRIA4, HSPA4L, IL6, ITGAV, KIF2C, KLHL1, KPTN, LMOD1, NR3C1, NRG2, PDGFRB, PPARGC1B, PRLR, PSTK, PTEN, QTRT1, RHOH, RNF41, SART1, SCLT1, SNUPN, SPHK1, STAC2, TRDN, TTLL8

Column: NIHMS1554664-supplement-Sup_DataSet_4.xlsx-GO_AD_AB-Unnamed_159
Genes (37): ANXA2, ARHGAP24, C2CD2L, CATSPER3, CCR5, CD163, CLASP2, CTNNB1, DIXDC1, FGF1, FGF17, FSCN2, GABARAPL1, GDF11, GFM1, GRIP1, GRPEL2, IL10, IRAG2, KALRN, KCNH1, KIF5B, MAEL, MMACHC, NFKBIZ, OXTR, PDCD10, PPA1, PTH, RAMAC, RNF207, SAE1, SNRPE, SUV39H2, SYNJ2BP, TAF12, UBE3A

Column: NIHMS1554664-supplement-Sup_DataSet_4.xlsx-GO_AD_AB-Unnamed_160
Genes (37): ABR, AHI1, BHMT2, CALR, CHRM2, CHRNB2, DAB2IP, DDX4, DDX41, DGKQ, DTL, EIF5A2, EPHA2, EPS8, GJA1, GNG12, KIF21A, KIF5B, MAPT, NEUROG3, NODAL, NUF2, PDGFRB, PRKAR2A, RAC3, RBPJ, RPN2, RSL1D1, SCARB2, SCN3A, TENT5C, TNNI1, TSEN54, VCP, VDAC1, VPS28, XRN1

Column: NIHMS1554664-supplement-Sup_DataSet_4.xlsx-GO_AD_AB-Unnamed_161
Genes (36): ACTC1, AGT, ASZ1, BAG5, CATSPER3, COL14A1, CYP3A4, DST, ECD, FIS1, FOXP1, FYCO1, GAS2L3, GDNF, GNAT1, GTF2H2, HAX1, INSR, ITGA5, JUP, KALRN, KCNJ16, LSM3, NEUROG1, NR2F6, NRBP2, PARVG, PDCD10, PEMT, PIM1, POGZ, PPP1CA, RAB14, RAB39A, SF3A3, TYW2

Column: NIHMS1554664-supplement-Sup_DataSet_4.xlsx-GO_AD_AB-Unnamed_162
Genes (37): APEH, BRF1, CAV3, CBLB, CCT2, CDC42EP4, CLP1, CNDP2, CREB3L4, CXXC1, CYP3A7, DDX46, DDX54, GIT2, GNG5, HORMAD1, IFIH1, INSC, IQGAP1, JPH3, MFN1, MYC, MYL3, NFIA, NR4A2, PARP1, PPARA, PSTPIP2, RIPK1, ROR2, SAFB, SNRNP35, SPTBN2, TOMM6, TRAPPC10, WDR11, WNT5A

Column: NIHMS1554664-supplement-Sup_DataSet_4.xlsx-GO_AD_AB-Unnamed_163
Genes (36): ABCC11, ARL8A, BHLHE41, CLDN1, F2RL1, FOXH1, FZD2, GRIA1, GSTT2B, HSH2D, IQGAP1, JMY, KATNB1, KCNB2, LGI4, MAPKAPK3, NLRX1, PRKAR2A, PRPF39, PRPF8, PSEN2, RALB, RIC3, ROBO1, RPL15, SELENON, STAT1, TARS3, TFAP2A, TLR2, TNK1, TRMT44, UBA52, USP7, VAV2, WTAP

Column: NIHMS1554664-supplement-Sup_DataSet_4.xlsx-GO_AD_AB-Unnamed_164
Genes (37): ABCA12, ADAT2, AKR7A3, AP2A1, AP2A2, ARRB1, ATP2A2, CABYR, CCDC88A, CIAO1, CLTA, DDX23, DHRS3, ECT2, FOXH1, GFM2, IFI16, IGFBP5, KCNMA1, KLC2, LBR, MAP1LC3B, MICAL2, NCAPG2, PGAM5, PKN1, PLEKHH2, RAB33B, RNF20, RNPC3, SECISBP2, SIX2, SLC8A1, SPTBN4, SULF1, TGFB1I1, TMX3

Column: NIHMS1554664-supplement-Sup_DataSet_4.xlsx-GO_AD_AB-Unnamed_165
Genes (37): ABAT, ACKR2, ACTG1, ALOX15, ANKRD53, ARMC5, ARRDC1, BCL2, BCL2L2-PABPN1, CFL2, CKAP5, CREBZF, DRC4, GNAQ, HEMK2, HSD17B4, HSP90B1, IARS1, KCNS2, KDM3A, LRRK2, LUC7L2, MAPKAPK3, MRPL11, NWD1, PEA15, PFDN5, PIK3R1, PRKAG3, PTX3, RHOD, SHC1, SLC12A4, TRAF6, UTRN, VANGL2, YAP1

Column: NIHMS1554664-supplement-Sup_DataSet_4.xlsx-GO_AD_AB-Unnamed_166
Genes (36): ACVR2B, B2M, BATF3, CACNA1D, CDH13, CLTC, CNPPD1, CYP1B1, DHRS3, DIS3L2, EGFR, FGFR4, FHIT, FHL2, FMNL1, FRAT1, GPAT4, GSTM1, HAUS6, IMPACT, MLLT3, NKX2-5, RBM15, RUVBL1, S100A12, SART1, SDC4, SF3B3, SMAD6, SNCA, SRC, TDRD9, TUBB8B, YES1, YRDC, ZC3H12A

Column: NIHMS1554664-supplement-Sup_DataSet_4.xlsx-GO_AD_AB-Unnamed_167
Genes (36): ABCC10, BAIAP2, BCAS3, BMERB1, CACNA2D3, CDCA5, CLDN1, CTNNA3, ENAH, ERRFI1, FANCD2, GMPPB, GNG7, GRIN2C, GSTM5, HOXB13, INAVA, ITGA2, ITSN2, MXD4, NEK4, PAXIP1, PLEK, PPIB, PPP3CA, PRPF40A, RAB11B, RPS2, RUVBL1, STRA6, SURF2, SVIP, TSEN15, VANGL1, WTAP, XIRP2

Column: NIHMS1554664-supplement-Sup_DataSet_4.xlsx-GO_AD_AB-Unnamed_168
Genes (36): AHNAK, ATF2, AUTS2, BBS5, CDK5R1, CLPX, CMBL, CTSB, CYP19A1, DYNC1LI1, EGFR, EIF3K, FGF19, GCG, GNG5, GRB2, GSTM3, HEYL, KCNJ15, MFHAS1, MRPL16, NCOA3, NPR2, PARK7, PDPK1, RAB6A, RB1, REXO4, SCN5A, SFTPA2, SH2D1B, SS18, STYX, TTN, TYW1, ZNF830

Column: NIHMS1554664-supplement-Sup_DataSet_4.xlsx-GO_AD_AB-Unnamed_169
Genes (35): ADRA2C, ARL3, ATP6V0A2, C3, CCDC88A, CD34, CDK5, CENPC, CLTC, CSNK1D, EDC3, EPHA4, FMN2, HDAC1, ISCA1, JAK1, KCNB1, LIME1, MIS18A, MSX1, MTOR, NCKAP5L, PDIA3, PLEC, POMZP3, RACK1, RHOG, SNX18, SPTBN4, TERF1, TSSK4, TUT1, UBAP1, USP22, UVSSA

Column: NIHMS1554664-supplement-Sup_DataSet_4.xlsx-GO_AD_AB-Unnamed_170
Genes (36): AKAP5, BMP10, BOD1, CEP55, DENND2D, DGKZ, ENGASE, ERRFI1, ESR2, FABP5, GEMIN4, GRB7, KCNE2, KCNMA1, LAMP1, LAT, LRIG2, MED20, METTL6, MICAL1, MRPL58, MTDH, NAPB, ODAPH, PADI2, PAXBP1, PDE4B, PDXDC1, PTH1R, SCAF8, SLITRK5, STK25, STOM, TBCD, TUBAL3, VCP

Column: NIHMS1554664-supplement-Sup_DataSet_4.xlsx-GO_AD_AB-Unnamed_171
Genes (36): ANPEP, ARID1A, ATG14, C9orf72, CDCA5, CLIC6, CTNNB1, DNAJC7, EPHA4, FZD4, GJB2, GNS, GSN, GTF2A2, HNF4G, IHH, MAD2L2, NPY2R, PLCE1, PLD6, PPIL3, PTCH1, PUF60, QTRT1, RBM14, RPS11, SAP18, SHANK1, SOX4, SPTA1, TH, TPGS1, TUFM, UBE2J1, WDR4, WHAMM

Column: NIHMS1554664-supplement-Sup_DataSet_4.xlsx-GO_AD_AB-Unnamed_172
Genes (35): AKAP7, ARHGEF3, ARPC4, ASTN2, AXL, BCL10, CHRNB2, CHST5, CIITA, CRTC3, DDIT4, DMBT1, DNAJC21, EXOC3, FOXC2, ISY1, KCNIP1, MED30, MYO1E, NPM1, NSUN6, OMD, PARK7, PLIN5, PRMT2, RALY, RBP4, RPL13A, SCN10A, SIGMAR1, SLC18A2, TAL1, TGFBR2, TLK2, UHMK1

Column: NIHMS1554664-supplement-Sup_DataSet_4.xlsx-GO_AD_AB-Unnamed_173
Genes (35): ADRB2, ANO10, ARL14, ATP2A1, BASP1, CACNB4, CDYL, CHMP7, CHTOP, CPTP, CYP2C19, EPHA2, FGF2, FOXO3, GPER1, HEYL, IDUA, IRF3, KIF2C, MARS2, MB21D2, MINDY3, MRPS11, NFIA, NLRC5, PDCD6, PPIC, RAP1A, SLC19A3, TCF21, TCF7L2, VPS37C, WASF2, WDR41, WNT7B

Column: NIHMS1554664-supplement-Sup_DataSet_4.xlsx-GO_AD_AB-Unnamed_174
Genes (35): ANXA6, ATG16L2, CCND2, CEP170, CHMP4A, CSF2, CUX1, DNAJB12, FES, FOXO3, FRAS1, FZD2, GRIN2C, HBA2, HENMT1, HSPG2, ISCU, LAMTOR2, MYOCD, NKX3-1, NR4A2, PAK1, PDILT, PPP1R9A, SCRIB, SEPTIN1, SIN3B, SLN, SMPD1, SNRPE, SPRY1, TERF1, TMEM175, TRIM58, TRMT9B

Column: NIHMS1554664-supplement-Sup_DataSet_4.xlsx-GO_AD_AB-Unnamed_175
Genes (34): AHSP, ARRB2, B3GAT3, BTBD8, CALM2, CASQ2, CAV3, DMTN, ENPEP, FDXACB1, FLVCR1, GABARAP, GADD45A, GAPVD1, GFI1, INA, INS, IST1, ITGB1BP1, LCK, MAB21L1, MCM7, NTMT1, PHB1, PITX2, PLN, RPS17, RPS8, RPSA, SMARCA4, SREK1, SUCLA2, TPCN2, WDR24

Column: NIHMS1554664-supplement-Sup_DataSet_4.xlsx-GO_AD_AB-Unnamed_176
Genes (34): ANXA2, AP2A2, BSND, CARD14, CHST12, CRTAP, CXXC1, DDX28, DIABLO, DYNC1LI1, E2F8, EPB41, GBP6, GNAI1, HAND2, HP, HTR3A, ITGB1, KIF5B, LGR5, MKI67, MTF2, NEK6, NOD2, PAK1, PIK3R4, PKD2, POLG2, PROX1, RBM15, RET, RYR2, SLC20A2, TDRD5

Column: NIHMS1554664-supplement-Sup_DataSet_4.xlsx-GO_AD_AB-Unnamed_177
Genes (33): ACSM1, ARHGEF40, ATP6V1F, BAAT, CALM1, CCT5, CDC25C, CTNNA3, EI24, FZD5, GATC, GCNT3, GPC6, LGALS9, LMOD2, LRRC38, MAPKAP1, MX2, MYO6, NPY1R, NUDCD2, PRUNE1, RIPK3, RPS3, RUVBL2, SPP1, SPPL2C, SRPRB, STK11, TDRD5, TNFRSF11A, TNNI1, TRIM68

Column: NIHMS1554664-supplement-Sup_DataSet_4.xlsx-GO_AD_AB-Unnamed_178
Genes (33): AARSD1, ACSM5, AJUBA, ANK3, AP2A1, ATM, CD68, CXCL8, FGF23, FRS2, INSR, IQGAP1, ITPR1, KIF14, KMT2D, LPO, MTOR, NEK9, NICN1, NIPBL, NPPC, PIP, PIP5K1A, PPID, SCNN1D, SEPTIN9, SF3A3, SIK1, SQOR, STAC3, TFB2M, ZC3H18, ZNRF3

Column: NIHMS1554664-supplement-Sup_DataSet_4.xlsx-GO_AD_AB-Unnamed_179
Genes (32): ADAMTS4, AKAP6, APP, BCL11A, BICD1, CITED2, CRHBP, CTNNB1, DENND2B, DPY30, EIF3C, GNB1L, H1-10, IGF2R, INCENP, KCNT2, KLF9, MRPL13, MYOCD, NOG, NOS1AP, NRL, PCBP1, PKD2, S100A7, SEPTIN9, SLC44A2, SPTBN4, SRR, SULT6B1, TBCA, TMEM79

Column: NIHMS1554664-supplement-Sup_DataSet_4.xlsx-GO_AD_AB-Unnamed_180
Genes (32): ACTN4, AKT1, AP1M2, BOD1, CCND2, DSN1, DUSP1, FADD, FBLN7, FBXO4, FEV, GREB1L, GSTM2, IDH1, IWS1, KCNJ9, KCTD6, NR4A3, OCLN, PDCD6IP, PPIH, PPP1CA, RAB11B, RASA3, RPS27L, RUSC1, SEPTIN5, SON, TBX1, TBXT, TMEM18, TRAPPC2L

Column: NIHMS1554664-supplement-Sup_DataSet_4.xlsx-GO_AD_AB-Unnamed_181
Genes (32): ADSS1, CARM1, CCR5, CDK1, CHCHD1, DDIT4, DYNLT1, GLCE, GNB2, GNG2, GPAM, IHH, ITGB1BP1, JUND, LIMD1, LRRC52, MRTFB, MYL5, MYO1C, PGAP6, PRPF39, PTK2B, PTPN14, PYGO2, RANBP2, SMAD4, STAT3, TACSTD2, TBX20, TEX12, TRAPPC9, U2AF1

Column: NIHMS1554664-supplement-Sup_DataSet_4.xlsx-GO_AD_AB-Unnamed_182
Genes (31): AHCTF1, ARL15, BCL10, CFL1, CHTOP, CNR2, CSF1, DCANP1, ENTPD7, GSTM4, HELZ2, HEY1, KCNF1, LDLR, MAPKAP1, MSX2, MYL3, NCAPD3, NDST4, NFASC, PHLDB2, POFUT3, RAB3IL1, REN, RPS23, SHTN1, TEX14, TRIM55, UBB, UHMK1, WDR82

Column: NIHMS1554664-supplement-Sup_DataSet_4.xlsx-GO_AD_AB-Unnamed_183
Genes (32): CD2AP, CERS3, DRG1, FMNL3, GPD1L, HSPA6, KCNJ3, LMNA, LPP, LRRK2, MAPT, MRPL57, NCAN, NKX6-1, OSR1, PAPSS1, PRMT9, PTAFR, RNF34, RPL14, SHH, SPC25, SYBU, TAF4, TGFB3, TIFAB, TRAPPC11, TRIM6, TRIM8, UFM1, WT1, XCL1

Column: NIHMS1554664-supplement-Sup_DataSet_4.xlsx-GO_AD_AB-Unnamed_184
Genes (31): AK9, AVPI1, BCL2L14, BST2, DRD5, FKBP2, FSHR, GABRG1, GFRA2, HAUS6, HNRNPU, LITAF, LUM, MAML1, NEXN, PLXNB1, PPID, PRDM9, ROBO2, RPS3A, S100A8, SMAD9, SMARCC1, SND1, SOX17, SRL, SRSF10, TRIM28, UVRAG, WDPCP, ZIC1
